Paper: PMC5645618
Gene lists read by software from the paper's tables and supplementary files (Rummagene). Names were converted to human gene symbols, whatever the organism studied; row order is not kept.

Column: WJG-23-6854.nxml--Gene
Caption: 0.05. The genotypic and allelic frequencies of the subjects are presented in the Table **4**  Genotype and allele frequency in percentage of patients with colorectal cancer and controlsGenotype frequencyIIACECASP8SGSM3CYP19A1CYP2E1HLAGIL1AIL4MDM2NFKB1TP53TYMSUCP2UGT1A1XRCC1
Genes (14): ACE, CASP8, CYP19A1, CYP2E1, IL1A, IL4, MDM2, NFKB1, SGSM3, TP53, TYMS, UCP2, UGT1A1, XRCC1
